Paper: PMC11591752
Source: Rummagene, which extracts columns of genes from supplementary tables. Genes are given as human symbols even where the study used another organism, and not in the table's order.

Column: biomolecules-14-01441.nxml-Table_1-Protein
Genes (5): BTK, CLIP1, IRAK1, IRAK4, TLR4
